Paper: PMC10924915
Gene lists read by software from the paper's tables and supplementary files (Rummagene). Names were converted to human gene symbols, whatever the organism studied; row order is not kept.

Column: 41398_2024_2849_MOESM1_ESM.docx-0-Table_S1_List_of_44_MDD-related_genes_selected_in_the_current_study_1
Genes (40): ADGRE2, ANO8, BCAR3, BDNF, BMP5, CACNA1B, CACNA1C, CACNA2D4, CDH23, CNTNAP1, COQ8A, FASN, HOMER3, KRABD3, KRTAP1-1, LHPP, LILRA1, LIPG, MAB21L4, MUC5B, MYH13, NKPD1, NPPC, NTS, ORAI1, PANX1, POLG, PRR5, RCL1, RRM2B, SIRT1, SLC2A8, STK33, SYT8, TAFA5, TMEM150B, TRIO, TWNK, UNC13D, XIRP2

Column: 41398_2024_2849_MOESM1_ESM.docx-1-Nonsynonymous
Genes (21): ABCA2, ALMS1, AR, BCAM, FAAH2, FAM47C, FRMPD3, IRS4, MAGEB4, MED12, NKTR, OR2T27, OR2W3, POLA1, PRRG3, RTL9, SPMAP2, UGT1A10, UGT1A4, UGT1A8, ZAN

Column: 41398_2024_2849_MOESM1_ESM.docx-5-Table_S7_List_of_candidate_single_nucleotide_polymorphism_SNPs_for_neuroimaging-genetic_association_analysis_1; 41398_2024_2849_MOESM1_ESM.docx-5-Table_S7_List_of_candidate_single_nucleotide_polymorphism_SNPs_for_neuroimaging-genetic_association_analysis_2
Genes (33): ABCA8, ADAP1, ASIC4, C22orf42, CDH23, DCHS2, DEFB127, FASN, HMCN2, HSD17B3, KRTAP1-3, LILRA1, MAP3K21, MUC5B, MUC6, MYH13, PABPC3, POC5, PPCDC, PRIM1, RESF1, SEL1L2, SEMA4B, SLC39A12, SMTNL2, SPATA21, SPINK5, TMCO4, TPSB2, UTF1, XIRP2, ZFAND4, ZNF610
